Gene lists read by software from the paper's tables and supplementary files (Rummagene). Names were converted to human gene symbols, whatever the organism studied; row order is not kept.

Genes (12): FOSB, JUNB, FOSL2, ZFP36, HBEGF, DUSP1, EGR3, NR4A1, NR4A2, FOS, EGR1, NR4A3
Column: JCMM-25-5099.nxml--Gene
Caption: Our further findings from the Coexpedia database analysis revealed that CYR61 ranked 1**2**  The top 24 co‐expressed genes with the higher score obtained from CoexpediaNDRG1SLC2A3USP36GADD45BCDKN1AIER2CSRNP1SGK1CYR61BTG2BHLHE40PPP1R15A

Genes (12): PPP1R15A, USP36, BTG2, SLC2A3, CSRNP1, SGK1, NDRG1, IER2, GADD45B, BHLHE40, CCN1, CDKN1A
Column: JCMM-25-5099.nxml--Gene_1

Paper: PMC8178266
